Paper: PMC11473795
Gene lists read by software from the paper's tables and supplementary files (Rummagene). Names were converted to human gene symbols, whatever the organism studied; row order is not kept.

Column: 42003_2024_7025_MOESM3_ESM.xlsx-S100_Scores-Figure_2
Genes (30): APOBEC3A AQP9 CAMP CLEC4D CLEC4E CSF3R CSTA CXCR1 CXCR2 DEFA3 FCGR3B FCN1 FFAR2 FPR1 FPR2 LCN2 LILRA3 LILRA5 LILRB2 MCEMP1 MNDA PADI4 PPBP RETN RNASE2 S100A12 S100A8 S100A9 SLC11A1 TREM1
